Paper: PMC11866672
Source: Rummagene, which extracts columns of genes from supplementary tables. Genes are given as human symbols even where the study used another organism, and not in the table's order.

Column: 12913_2024_Article_12181.nxml-Table_4-Female_Participant
Genes (9): KRT1 KRT10 KRT14 KRT15 KRT3 KRT4 KRT5 KRT7 KRT9
